Paper: PMC4695004
Gene lists read by software from the paper's tables and supplementary files (Rummagene). Names were converted to human gene symbols, whatever the organism studied; row order is not kept.

Column: oncotarget-06-27490.nxml--Symbol
Caption: involved in PARP-1 regulation. As shown in Fig. 4A, we found 18 genes with >**2**  Results of microarray analysis of the genes with less than 2-fold downregulation following PARP-1 inhibitionP2RX3COX6A2TRIB3MAPK11CDK15MPLPSTPIP2CSPRSGM7609
Genes (7): P2RX3 MAPK11 COX6A2 MPL PSTPIP2 CDK15 TRIB3
